Gene lists read by software from the paper's tables and supplementary files (Rummagene). Names were converted to human gene symbols, whatever the organism studied; row order is not kept.

Genes (10): AKAP8, AP1B1, ARF6, DPM1, GSTO1, HNRNPD, KTN1, LAS1L, NSF, STT3B
Column: ijmm-44-01-0196.nxml--Protein
Caption: spectrometry to identify ZEB1-AS1-interacting proteins. The data identified a number of potential ZEB1-AS1-interacting proteins (**Table II**)  Identification of ZEB1-AS1 binding proteins by mass spectrometryAUF1LAS1LSTT3BPCH2MRP1ARF6AKAP8GSTO1AP1B1DPM1PSDEPLSTPSALTTL12ERLN1NSFKTN1

Paper: PMC6559313
